Paper: PMC9719216
Source: Rummagene, which extracts columns of genes from supplementary tables. Genes are given as human symbols even where the study used another organism, and not in the table's order.

Column: 13048_2022_Article_1069.pdf-4-Ki67
Genes (11): PECAM1, TP53, CDKN2A, ERCC1, MLH1, PMS2, PDPN, MSH2, WT1, PAX8, MSH6
